Paper: PMC10660621
Gene lists read by software from the paper's tables and supplementary files (Rummagene). Names were converted to human gene symbols, whatever the organism studied; row order is not kept.

Column: JCMM-27-3628.nxml--Parameters
Genes (7): TRPA1, TRPV4, TRPM8, CD63, PKD2L1, TRPV1, TRPM4
